Paper: PMC6778519
Gene lists read by software from the paper's tables and supplementary files (Rummagene). Names were converted to human gene symbols, whatever the organism studied; row order is not kept.

Column: NIHMS1536295-supplement-7.xlsx-PP_list_no_dup_final_s-Unnamed_1
Caption: were expected by random chance (Fig. 3c; Supplementary Fig. 9b–d; Supplementary Table 13 and **14**)
Genes (621): ACSS1, ACTR1A, ACYP1, ADAMTS13, ADAP1, ADCY4, ADGRB1, ADNP, ADNP2, ADORA2A, AGBL3, AHRR, AIP, AKR1A1, ALG14, AMT, ANKLE2, ANKRD63, ANXA11, AP2M1, AP2S1, APEH, APH1B, APOBEC3A, AQP3, ARHGEF2, ARID1A, ARL4D, ATAD3A, ATP1A4, ATP5F1E, ATP6V1B1, ATP6V1F, ATRIP, AVIL, AXDND1, AZGP1, B4GALNT2, BAHD1, BCL2L1, BCL7A, BEX4, BHLHE23, BIN3, BLMH, BNIPL, BSN, BTBD6, BTN2A1, BTN3A1, BTNL2, C11orf91, C14orf93, C15orf61, C3orf62, CACFD1, CARD14, CARD9, CASC3, CAVIN1, CCDC126, CCDC134, CCDC154, CCDC43, CCDC62, CCDC70, CCDC8, CCL24, CCNB1, CCZ1, CCZ1B, CD22, CD300LB, CD7, CDC16, CDC25A, CDC42EP1, CDK11A, CDK11B, CDK5RAP1, CDPF1, CEACAM16, CELA3A, CELA3B, CELSR3, CENPM, CEP76, CERS5, CFAP251, CFAP70, CFHR4, CHAD, CHAMP1, CHP2, CHST14, CLCA2, CLCN7, CLOCK, CLSPN, CLTCL1, CNN3, CNOT3, COL2A1, COL6A1, COMMD5, COX14, COX17, COX19, COX5A, CPEB1, CPLX3, CPNE5, CPT2, CRTC2, CSDC2, CSK, CTBP1, CTHRC1, CTTN, CTTNBP2NL, CWC25, CYB5B, CYP2A6, CYP2A7, CYP2W1, CYP4F3, CYREN, CYTH1, DAG1, DCAF1, DDB1, DDOST, DDR1, DDX27, DDX28, DENND5A, DEPTOR, DHH, DHX8, DIP2A, DISP2, DMC1, DNAJB13, DNAJB5, DNAJC1, DNAJC7, DNAJC9, DNLZ, DNTTIP2, DPF2, DPYSL5, DUSP14, DVL3, DYNC2I1, DYNLRB1, EEIG1, EIF4A3, ELAVL1, ENDOU, ENSA, ENTPD6, ENTPD7, ERBB3, ERCC6L, ERO1B, ETNK1, EVPLL, EXO1, EZH1, FAM168A, FAM171A2, FAM219B, FAM220A, FAM53A, FAM76A, FAN1, FBLN5, FBXO34, FBXW12, FEM1B, FFAR1, FHOD1, FITM2, FLACC1, FLYWCH1, FOXE1, FOXK2, FTCD, FUCA1, FZD6, GALE, GALK1, GATD3, GBP5, GCFC2, GET4, GGT5, GIMAP6, GINS1, GJB2, GNB1, GNG13, GNL2, GOLGA3, GPER1, GPR146, GPX1, GRB7, GRINA, GRN, GSTA1, GSTA2, GSTM5, GXYLT1, GYG1, H4C5, HAPLN2, HAUS4, HIF3A, HLA-B, HLA-C, HLA-DQB1, HLA-DQB2, HLA-DRA, HLA-DRB1, HLA-DRB5, HLA-G, HMGN4, HMOX2, HNRNPM, HOXC4, HP1BP3, HPN, HRNR, ICAM2, IDI2, IGDCC4, IGSF23, IL11RA, IL27, IL2RB, ILRUN, INA, INPP5E, INPP5K, IP6K2, IPO13, IREB2, ISL2, ITCH, ITGB4, ITPRIP, IVD, KCTD6, KIF17, KIF26A, KIFC1, KLHL7, KNL1, KNSTRN, KPNA3, KPNB1, KRABD2, KRTAP27-1, KXD1, LATS1, LENEP, LGALS4, LIMD2, LIN9, LINGO3, LLGL1, LMAN1L, LRRC14B, LSM10, LSS, LY6K, LYPD3, MAEA, MAFF, MAFK, MAN2C1, MAP2K5, MAP4, MAPK8IP3, MAPKBP1, MAPRE3, MARK2, MCC, MDN1, MEIOC, MFAP2, MFSD2A, MGA, MICA, MIEF1, MLEC, MOGAT3, MPI, MPV17L2, MRPL28, MRPL38, MRPL48, MRPS16, MSI1, MSL1, MSL2, MT1F, MTF1, MYBPC3, MYBPHL, MYO1D, NACAD, NANP, NAT16, NBR1, NCBP2, NCKIPSD, NCOA6, NEFH, NELFCD, NEUROD2, NF2, NFAM1, NINL, NKAIN1, NKIRAS2, NLRP7, NME6, NMRAL1, NPR2, NQO2, NT5C, NUDT13, NUDT17, NUPR1, NXF1, OCSTAMP, ODF2, ODF4, OGFOD2, OR10H3, OR13J1, OR7D4, OST4, P4HTM, PAFAH1B2, PAK2, PANK2, PARD6G, PCBD1, PCDH12, PCDHGC5, PCYT1A, PDE4C, PDF, PDXP, PGF, PHETA2, PHF19, PHF5A, PHLDB3, PHYHD1, PIF1, PIGO, PIGU, PINK1, PIP4K2B, PITPNM2, PKMYT1, PKNOX1, PLA2G1B, PLA2G2E, PLEKHM2, PLXNB1, PLXNB2, PMM1, PNMA8A, PNPO, POLR3H, POU5F1, PPP1CC, PPP1R14A, PPP1R14D, PPP3CB, PPT1, PPTC7, PRDM6, PRELID3B, PRIM2, PRKAR2A, PRMT2, PRRX1, PSCA, PSG9, PSKH1, PSMA5, PSORS1C2, PTPN21, PVRIG, PWP2, PYGB, QRICH1, R3HDML, RAB1A, RAB3A, RAB6A, RACK1, RAN, RARG, RBBP5, RBM23, RBM34, RBM5, RELA, RELT, REV3L, REXO4, RFC2, RFPL1, RHBDD2, RIOK3, RIPK1, RLF, RNF183, RNF212, RNF222, RPA2, RPAP3, RPF1, RPL26L1, RPL3, RPL41, RPS26, RPS6KL1, RPUSD2, RRAGD, RSAD1, RTN4RL2, S100A10, SAA1, SAPCD1, SART1, SCAMP2, SCAND3, SCIMP, SCUBE3, SDE2, SEC14L4, SEH1L, SEMA3F, SENP5, SERINC2, SERPINB6, SERTAD3, SESN2, SETMAR, SGF29, SH3GLB2, SIDT2, SIN3A, SIPA1, SIX5, SKOR1, SLC17A1, SLC22A12, SLC25A1, SLC25A20, SLC30A2, SLC35E2B, SLC44A4, SLC48A1, SLC52A1, SLC75A1, SLC7A6, SLFNL1, SMARCD2, SMCO4, SMDT1, SMPDL3B, SNAPC4, SNF8, SNRNP70, SNTB2, SNUPN, SOAT1, SORBS3, SOS2, SP100, SP2, SP7, SPAG7, SPATC1L, SPC24, SPINK8, SPMAP1, SPON2, SPPL2A, SPTAN1, SRC, SREBF2, SRP14, ST3GAL3, ST6GALNAC1, STAU1, STRADA, STX1B, STX4, SUMF2, SUMO2, SUMO3, SUOX, SWSAP1, SYCE2, TAB1, TAF6L, TAS2R46, TBC1D12, TBX21, TCP11, TCTN1, TEF, TEKTIP1, THEM6, THOC5, TIGD3, TLE6, TMED2, TMEM106A, TMEM114, TMEM161A, TMEM165, TMEM204, TMEM248, TMEM270, TMEM41B, TMEM87B, TMEM94, TMSB15B, TMT1A, TOB2, TP53INP1, TP53INP2, TPM2, TPPP3, TRAF3IP2, TRAIP, TRAK1, TRAPPC10, TREX1, TRIM39, TRIM41, TSBP1, TTBK2, TTC7A, TTYH1, UBALD2, UBE2G2, UBE2Z, UCK1, ULK3, UPB1, UPF3A, USP1, USP19, USP4, UTS2R, UVSSA, VARS1, VCP, WBP1L, WBP2NL, WDR43, WDR6, WDTC1, WIPF2, XCL1, XCL2, ZBTB34, ZBTB39, ZCCHC18, ZDHHC12, ZFAND2A, ZNF124, ZNF18, ZNF224, ZNF226, ZNF227, ZNF230, ZNF251, ZNF260, ZNF324, ZNF345, ZNF433, ZNF446, ZNF461, ZNF549, ZNF555, ZNF556, ZNF560, ZNF566, ZNF567, ZNF586, ZNF587, ZNF589, ZNF613, ZNF66, ZNF668, ZNF669, ZNF699, ZNF7, ZNF708, ZNF714, ZNF736, ZNF771, ZNF776, ZNF778, ZNF793, ZNF93, ZSCAN2, ZSCAN4

Column: NIHMS1536295-supplement-7.xlsx-PP_list_no_dup_final_s-Unnamed_2
Caption: were expected by random chance (Fig. 3c; Supplementary Fig. 9b–d; Supplementary Table 13 and **14**)
Genes (559): ACADS, ACSF3, ACSS1, ADAMTS13, ADAR, ADD1, ADORA2A, ADPRH, AGBL3, AGMAT, ALKBH5, AMT, ANKDD1A, ANKLE2, ANKRD35, ANO7, ANXA7, AP1S1, AP2M1, AP3B2, AP4E1, APMAP, APOBEC3B, ARAP3, ARHGEF17, ARTN, AS3MT, ASPG, ATAD3B, ATF4, ATG14, ATP1A2, ATP5F1E, ATP5MC1, ATXN3, BAG2, BAHD1, BAIAP2L2, BCAS4, BCL7A, BEX3, BRCA1, BRF1, BTN2A2, BTN3A2, C12orf76, C19orf33, C1QTNF6, C1orf216, C2CD2, C2CD5, C3orf62, C6orf89, CABLES1, CARHSP1, CASP8, CATSPERG, CBFA2T2, CBS, CCAR2, CCDC125, CCDC134, CCDC154, CCDC32, CCDC8, CCL24, CCL25, CCZ1, CCZ1B, CD300C, CD59, CDA, CDAN1, CDC16, CDC25A, CDK11A, CDK11B, CDK5RAP3, CEACAM19, CELA3A, CELA3B, CELSR1, CEP19, CEP192, CEP295, CEP68, CERS5, CFAP251, CFAP410, CFAP70, CFHR3, CHCHD2, CHLSN, CHML, CHRNA5, CLCN7, CLDN15, CLDN4, CLN6, CLTCL1, COL9A2, COX14, COX4I2, CRYL1, CSDC2, CSE1L, CSK, CTBP1, CTBS, CTHRC1, CTSS, CWC25, CYP2A6, CYP2A7, CYP2D6, CYP2W1, CYP4F12, CZIB, DACT3, DAG1, DAXX, DBF4B, DDAH2, DDI2, DDX17, DDX55, DENND5A, DENND6B, DIP2A, DISP2, DMWD, DNAJB5, DNAJC9, DNLZ, DOCK7, DPF2, DPM2, DPP8, DRC2, DSCC1, DUS2, DUSP1, DVL3, EBPL, EFCAB13, EIF2AK4, EIF2B2, EIF4G3, ENTPD1, ENTPD6, ERN1, ESPL1, ESYT2, ETV4, FABP3, FAM20B, FAM216A, FAM221A, FASTKD4, FBF1, FFAR1, FGFR3, FHOD1, FLG, FLYWCH1, FLYWCH2, FTCD, FUCA1, FZD6, GAA, GBP7, GCDH, GCLM, GDPD3, GIMAP8, GINM1, GLE1, GOLGA3, GORAB, GPN3, GPR137B, GPR146, GPX1, GRAMD1A, GRN, GSTA1, GSTA2, GSTM1, GSTM4, GSTO2, GSTP1, H3-3A, H3C6, HAUS4, HDHD3, HIPK4, HLA-B, HLA-C, HLA-DOB, HLA-DQA2, HLA-DQB1, HLA-DQB2, HLA-DRB1, HLA-DRB5, HLA-F, HLTF, HMGN4, HMOX2, HSD17B1, HYAL1, IFI6, INPP5B, INPP5E, INTS1, INTS8, IQCN, IVD, KANK2, KHK, KLHDC4, KLK4, KNSTRN, KRABD2, KRTAP13-2, LACTB, LARP4B, LAT2, LENG8, LETMD1, LGALS2, LGALS7B, LMBR1L, LRPAP1, LSM7, LSS, LY6G5C, LY6K, LYPD3, LYRM2, LYSMD1, MADD, MAEA, MAG, MAN2C1, MANBAL, MAP1LC3A, MAP2K4, MAP2K5, MAP3K3, MAPRE3, MAVS, MCFD2, MEAF6, MED24, MEI1, MERTK, MGAT3, MICA, MICB, MINDY4, MPHOSPH9, MPI, MRPL19, MRPL40, MRPL48, MRPS16, MSL1, MT1A, MTMR10, MYCBPAP, MYCL, MYO15B, NAA40, NADK, NAGLU, NARF, NAXE, NBR1, NCBP2, NCKIPSD, NDUFA6, NEFH, NEK3, NELFCD, NEU1, NFATC3, NFATC4, NFIC, NICN1, NIPSNAP1, NLRP2, NME6, NMRAL1, NOC3L, NOL6, NPR2, NQO2, NRXN2, NT5C, NUDT13, NUP210L, NUP42, NUP85, NXN, ODF2L, OGFOD2, OPN1SW, OSCP1, OSER1, OTUD3, P4HTM, PAFAH1B2, PCBP3, PCCB, PCDHGA1, PDCD6, PDE4C, PGAP3, PGAP6, PHACTR4, PHLDB3, PHYHD1, PIGO, PIGV, PILRA, PIN4, PINK1, PIP4K2B, PITHD1, PITPNA, PLAC9, PLEC, PLEKHG4B, PMM1, PNMA8A, PNPO, POFUT2, POLA2, POLR3H, POMT1, POU5F1, PPFIA1, PPIC, PPP3CC, PPP5C, PRDX1, PRELID3A, PRKCB, PRMT2, PSCA, PSG4, PSORS1C2, PTTG1IP, PWP2, PXK, PYGB, QRICH1, RAB6A, RABGEF1, RALGPS1, RAPGEF3, RAPGEFL1, RBM23, RBM6, RELT, REV3L, RGL3, RHBDD2, RILPL1, RIT1, RNASEH2C, RNF157, RNF168, RNF24, RPA2, RPS26, RPS27L, RPS6KL1, RWDD3, SAA2, SCAPER, SCMH1, SDHB, SEC14L6, SEC16A, SECTM1, SENP5, SERPINB6, SGF29, SGIP1, SGPL1, SH3BP1, SH3GLB2, SHISA5, SHMT1, SIDT2, SIN3A, SIRT4, SKOR1, SLC13A3, SLC17A3, SLC17A7, SLC17A9, SLC25A28, SLC25A39, SLC25A42, SLC2A6, SLC35E2B, SLC38A10, SLC45A4, SLC4A5, SLC52A1, SLC66A2, SLC68A1, SLC6A4, SMDT1, SMIM5, SMPDL3B, SMUG1, SNAPC4, SNF8, SNRPC, SNTB2, SNUPN, SNX32, SOAT1, SP1, SP140L, SPAG7, SPATA7, SPATC1L, SPINT2, SPON2, SPOUT1, SPTAN1, SPTBN5, SRD5A3, ST3GAL3, ST6GALNAC2, STRADA, STX1B, STX2, STX4, SULT1A2, SUMF1, SUN1, SUOX, SUSD2, SYNGR1, SYNRG, SYPL2, TAC3, TAS2R43, TBCE, TBKBP1, TEX264, THEM4, THEM6, THOC5, THUMPD1, TIMM10, TIMM44, TLE2, TMC4, TMCC2, TMEM216, TMEM222, TMEM41B, TMEM98, TMSB15B, TOGARAM2, TP53INP2, TPM2, TRAF1, TRAF3IP2, TRAPPC10, TREX1, TRIM13, TRIM26, TRIM4, TRIM63, TRIM7, TRIOBP, TRMO, TRMT61B, TSFM, TSNARE1, TTC24, TTLL6, TUBG2, TYRO3, UBA52, UBE2I, UBE2Z, ULK3, ULK4, UMODL1, UNC119B, UNC13D, UPB1, UPF3A, USP36, UVSSA, VAX2, VCP, VCPKMT, VN1R1, VPS37B, VPS4A, WBP2NL, WDR6, WDR74, WDR91, WNT2B, WWP2, XCL1, XCL2, YTHDC2, ZCCHC18, ZCRB1, ZDHHC1, ZFAND2A, ZMPSTE24, ZNF124, ZNF132, ZNF211, ZNF223, ZNF232, ZNF235, ZNF251, ZNF253, ZNF266, ZNF311, ZNF317, ZNF337, ZNF34, ZNF385C, ZNF431, ZNF440, ZNF506, ZNF527, ZNF555, ZNF556, ZNF565, ZNF567, ZNF575, ZNF586, ZNF589, ZNF592, ZNF641, ZNF649, ZNF668, ZNF670, ZNF680, ZNF738, ZNF76, ZNF793, ZNF814, ZNF85

Column: NIHMS1536295-supplement-3.docx-6-TF
Caption: have previously been produced as part of the Epigenome Roadmap project (Supplementary Fig. 2a; **Supplementary Table 1**)
Genes (68): ATF2, ATF3, BATF, BCL3, BCLAF1, BHLHE40, BRCA1, CEBPB, CHD1, CHD2, CREB1, CTCF, CUX1, E2F4, EBF1, EGR1, ELF1, ELK1, EP300, ESRRA, ETS1, IKZF1, IRF3, JUND, KAT2A, MAFK, MAX, MAZ, MEF2A, MEF2C, MTA3, MXI1, NFATC1, NFE2, NFYA, NFYB, NR2C2, NRF1, PAX5, PBX3, PML, POLR2A, RAD21, RCOR1, REST, RFX5, RUNX3, SIN3A, SMC3, SP1, SPI1, SREBF1, SREBF2, SRF, STAT1, STAT3, STAT5A, SUPT20H, TBL1XR1, TBP, TCF12, USF2, WRNIP1, YY1, ZNF143, ZNF274, ZNF384, ZZZ3

Column: NIHMS1536295-supplement-3.docx-7-TF
Caption: have previously been produced as part of the Epigenome Roadmap project (Supplementary Fig. 2a; **Supplementary Table 1**)
Genes (35): ATF2, BACH1, CEBPB, CHD1, CHD2, CREB1, CTBP2, CTCF, E2F6, EGR1, EP300, GABPA, HDAC2, JUND, KDM4A, MAFK, MAX, MXI1, NANOG, PHF8, RAD21, RBBP5, REST, SAP30, SIN3A, SP1, SP4, TAF1, TAF7, TBP, TCF12, TEAD4, USF1, YY1, ZNF143
